Paper: PMC10969934
Gene lists read by software from the paper's tables and supplementary files (Rummagene). Names were converted to human gene symbols, whatever the organism studied; row order is not kept.

Column: foods-13-00866.nxml-Table_3-Compound
Genes (6): ATXN3, ETV5, KIT, PSD, SELPLG, TLR1
